Paper: PMC5833696
Source: Rummagene, which extracts columns of genes from supplementary tables. Genes are given as human symbols even where the study used another organism, and not in the table's order.

Column: 41389_2017_19_MOESM1_ESM.docx-0-Gene
Caption: siRNAs promoted cell survival in both Hec-1A and Ishikawa cells (Fig. 1a; Supplementary Figures **S1a and b**)  Supplementary data
Genes (10): BAD, BAK1, BAX, BCL2A1, BCL2L11, EGFR, LRIG1, LRIG2, LRIG3, TCEAL1
